Source: Rummagene, which extracts columns of genes from supplementary tables. Genes are given as human symbols even where the study used another organism, and not in the table's order.

Genes (16): COL3A1, SLC8A1, FGF2, PLAU, DDR2, TNS1, GAB1, IQGAP1, PRKCE, COL1A2, NID2, COL1A1, ITGAV, ARID5B, ACTA2, TGFBR2
Column: mmc1.docx-1-Name

Genes (5): TGFBR2, ITGAV, PPP2CB, SRC, GAB1
Column: mmc1.docx-2-Target_gene

Paper: PMC12536609
